Source: Rummagene, which extracts columns of genes from supplementary tables. Genes are given as human symbols even where the study used another organism, and not in the table's order.

Genes (38): AFF3, ARID2, ASXL1, ATM, ATRX, BCR, BLM, CD209, CEP89, DNMT3A, ETNK1, FAM47C, FAT3, FBXW7, FCGR2B, FLNA, IRS4, KEAP1, KMT2C, LARP4B, NACA, NBEA, NCOR2, NTRK1, PDCD1LG2, PDE4DIP, PDGFRB, POLR2A, PPFIBP1, PTPN13, SIRPA, SND1, STK11, TENT5C, TP53, WAS, WNK2, ZNF429
Column: tlcr-13-11-2987-supplementary.pdf-0-Gene_name

Paper: PMC11632420
